Gene lists read by software from the paper's tables and supplementary files (Rummagene). Names were converted to human gene symbols, whatever the organism studied; row order is not kept.

Genes (11): SPG7, KIF5A, RTN2, REEP1, ATL1, FA2H, BSCL2, SPART, ARL6IP1, SPAST, ZFYVE26
Column: v1.xml-Table_1-Disease; v1.xml-Table_1-Gene

Genes (6): ATL1, ZFYVE26, BSCL2, REEP1, SPAST, SPART
Column: v1.xml-Table_1-Protein

Paper: PMC11549967
